Paper: PMC11106909
Source: Rummagene, which extracts columns of genes from supplementary tables. Genes are given as human symbols even where the study used another organism, and not in the table's order.

Column: 40104_2024_Article_1033.nxml-Table_1-Genea
Genes (17): ACTB CAT CNR1 CNR2 FAAH FABP4 FASN GAPDH GPX3 IL10 IL6 MGLL NAPEPLD PPARG SREBF1 TLR4 UXT

Column: 40104_2024_1033_MOESM2_ESM.xlsx-19283_Original-Gene
Genes (2334): A2M AAAS AAK1 AAMDC AAMP AARS1 AASDHPPT AASS ABCB10 ABCB6 ABCE1 ABCF2 ABCF3 ABHD10 ABHD14B ABHD6 ABRACL ACAA1 ACAA2 ACAD9 ACADM ACADS ACADVL ACAT1 ACAT2 ACBD3 ACBD7 ACE ACO1 ACOT13 ACOT2 ACOT9 ACOX1 ACP1 ACP2 ACSL3 ACSL5 ACSL6 ACTA1 ACTA2 ACTB ACTBL2 ACTG1 ACTL6A ACTN1 ACTN4 ACTR10 ACTR1B ACTR2 ACTR3 ACTR3B ACY1 ACYP1 ADA ADAM17 ADAM9 ADD1 ADD2 ADGRF5 ADH5 ADI1 ADIRF ADO ADPGK ADRM1 ADSS2 AEBP1 AFAP1 AFDN AFF4 AFM AGA AGL AGPAT1 AGPAT3 AGTRAP AHCY AHCYL1 AHCYL2 AHNAK AHSA1 AHSG AHSP AIF1 AIFM1 AIMP2 AIP AK2 AK3 AK4 AKR1A1 AKR1B1 AKR1D1 AKT3 ALAD ALB ALDH16A1 ALDH1A1 ALDH1L2 ALDH2 ALDH3B1 ALDH5A1 ALDH6A1 ALDH7A1 ALDH9A1 ALDOA ALDOC ALG12 ALG9 ALYREF AMACR AMBP AMOT AMT ANK1 ANKH ANKMY2 ANKRD13A ANO10 ANP32E ANXA1 ANXA13 ANXA2 ANXA3 ANXA4 ANXA5 ANXA6 ANXA8 AOC2 AOX1 AP1B1 AP1G2 AP1M1 AP1M2 AP2A1 AP3B2 AP3M1 AP3S2 APCS APEH API5 APIP APMAP APOA1 APOA2 APOA4 APOC3 APRT AQP1 AQP11 ARAF ARCN1 ARF1 ARF4 ARF6 ARGLU1 ARHGAP1 ARHGAP8 ARHGDIA ARID3A ARIH1 ARIH2 ARL1 ARL15 ARL5A ARL6IP1 ARL6IP5 ARL8A ARMCX3 ARPC1B ARPC2 ARPC4 ARPC5 ARPC5L ARSB ARSL ASAH1 ASAP1 ASAP2 ASNS ASPH ASPN ASRGL1 ASS1 ATAD1 ATG4B ATG5 ATIC ATL2 ATL3 ATOX1 ATP11C ATP12A ATP13A1 ATP1A2 ATP1B3 ATP2A2 ATP2B4 ATP5F1A ATP5F1C ATP5F1D ATP5F1E ATP5IF1 ATP5ME ATP5MF ATP5PB ATP5PD ATP6V0A4 ATP6V0C ATP6V0D1 ATP6V0E1 ATP6V1B2 ATP6V1C1 ATP6V1D ATP6V1E1 ATP6V1F ATP6V1G1 ATP6V1H AUP1 AZU1 B4GALT1 BAG6 BAIAP2 BAIAP2L1 BAK1 BASP1 BAZ1B BCAM BCAP29 BCAP31 BCAS2 BCL2A1 BCL2L13 BCL2L14 BCLAF1 BFSP1 BGN BID BLMH BLOC1S3 BLOC1S4 BLVRB BOLA2B BPGM BPHL BPNT1 BRK1 BROX BSG BSPRY BUB3 BUD31 BZW1 BZW2 C1QA C1QB C1QBP C3 C4A C4BPA C5 C8B C8G C9 CA2 CAB39 CAB39L CACYBP CAD CALML5 CALR CALU CAMK2G CAMSAP3 CAND1 CANX CAP1 CAPN1 CAPN2 CAPN6 CAPNS1 CAPRIN1 CAPZA2 CARHSP1 CASK CASKIN2 CASP6 CASP8 CASP9 CAST CAT CAV1 CAV2 CAVIN1 CAVIN2 CAVIN3 CBFB CBR4 CBX1 CBX3 CBX5 CC2D1A CCAR2 CCDC124 CCDC186 CCDC47 CCDC51 CCDC6 CCS CCT2 CCT3 CCT4 CCT5 CCT6A CCT7 CCT8 CCZ1 CD209 CD2AP CD2BP2 CD36 CD44 CD47 CD58 CD59 CD5L CD68 CD81 CD9 CD93 CDA CDC123 CDC37 CDC42 CDC42SE2 CDC5L CDC73 CDIPT CDK18 CDK2 CDK5RAP3 CDK6 CDK7 CDKN2AIP CDS1 CDS2 CDV3 CENPV CERT1 CETN2 CFB CFD CFDP1 CFH CFL1 CFL2 CFP CGN CHCHD3 CHD4 CHIA CHMP1B CHMP2A CHMP2B CHMP4A CHMP4B CHMP5 CHMP6 CHP1 CIAPIN1 CIRBP CISD1 CISD2 CKAP4 CKAP5 CKB CLCC1 CLDN1 CLDN3 CLDN4 CLDN6 CLDN7 CLDN8 CLEC11A CLEC14A CLIC1 CLIC2 CLIC4 CLIC5 CLINT1 CLN3 CLN5 CLPP CLPTM1 CLTB CLTC CLU CMAS CMPK1 CMTM4 CNBP CNDP2 CNIH4 CNN1 CNN2 CNOT1 CNOT11 CNOT12 CNOT7 CNOT9 CNP CNPY2 CNPY4 CNRIP1 COA7 COASY COG2 COG4 COL12A1 COL14A1 COL1A1 COL1A2 COL2A1 COL3A1 COL4A2 COL5A3 COL6A1 COL6A2 COL6A3 COLGALT1 COMMD10 COMMD2 COMMD8 COMMD9 COMT COPB1 COPS2 COPS3 COPS4 COPS5 COPS6 COPS7A COPS7B COPS8 COPZ1 CORO1A CORO1B CORO1C COTL1 COX4I1 COX5A COX5B COX6B1 COX7A2L COXFA4 CPA4 CPD CPN2 CPNE1 CPNE3 CPOX CPPED1 CPSF1 CPSF3 CPSF7 CREG1 CRIP1 CRIP2 CRISPLD2 CRK CRKL CRLF3 CRNKL1 CRP CRYAB CRYL1 CRYZ CS CSAD CSF1R CSH1 CSH2 CSNK2A1 CSNK2B CSPG4 CSRP1 CSRP2 CST3 CSTB CSTF1 CTNNA1 CTNNA2 CTNNA3 CTNNB1 CTPS1 CTR9 CTSB CTSC CTSD CTSL CTSS CTSZ CTTN CUL1 CUL2 CUL4A CUL7 CUX1 CYB561D2 CYB5A CYB5B CYB5R1 CYBC1 CYC1 CYCS CYFIP1 CYP11A1 CYP17A1 CYP2S1 CYP4A22 CYRIA CYRIB CYSTM1 DAD1 DAP DARS1 DBI DBNL DCAF7 DCN DCPH1 DCPS DCTN2 DCTN3 DDAH1 DDAH2 DDT DDX17 DDX21 DDX23 DDX39A DDX39B DECR2 DEGS1 DEK DENND10 DENR DES DFFA DGKK DGUOK DHCR7 DHDH DHFR DHRS1 DHRS7 DHRS9 DHRSX DHX15 DHX32 DHX36 DHX8 DHX9 DIABLO DIAPH1 DIP2B DIS3 DKC1 DKK1 DLAT DLD DNAJA1 DNAJA2 DNAJB1 DNAJB11 DNAJB4 DNAJC11 DNAJC13 DNAJC16 DNAJC19 DNAJC7 DNAJC8 DNASE1 DNASE2 DNM1L DNM2 DOCK6 DOCK7 DOCK9 DOK7 DPM1 DPM3 DPP3 DPP7 DPT DPY30 DPYSL3 DR1 DRG1 DRG2 DSC2 DSG2 DSP DSTN DTD1 DTYMK DYNC1H1 DYNC1LI1 DYNC1LI2 DYNLL1 DYNLL2 DYNLRB1 EBP ECHS1 ECI1 ECI2 EDC3 EDF1 EEF1A1 EEF1B2 EEF1D EEF1E1 EEF1G EEF2 EFHD1 EFHD2 EFL1 EFNB2 EFR3A EHD1 EHD2 EHD3 EHD4 EIF1 EIF1AX EIF2AK2 EIF2B1 EIF2B2 EIF2S1 EIF2S2 EIF2S3 EIF3A EIF3B EIF3D EIF3F EIF3G EIF3H EIF3I EIF3J EIF3K EIF3L EIF4A1 EIF4A2 EIF4A3 EIF4G2 EIF4H EIF5 EIF5A EIF5B EIF6 ELAVL1 ELMO3 ELOB ELOC ELOVL1 ELOVL5 EMC1 EMC2 EMC3 EMD EMILIN1 EML1 ENAH ENDOD1 ENOPH1 ENPP1 ENPP4 ENPP5 ENTPD1 EOGT EPB41 EPB41L2 EPB41L3 EPB42 EPCAM EPHX2 EPM2AIP1 EPPK1 EPS8L1 ERAP1 ERBB2 ERCC2 ERGIC1 ERGIC3 ERH ERLEC1 ERLIN2 ERMP1 ERP29 ERP44 ESAM ESM1 ESYT1 ETF1 ETFA ETFB ETHE1 EXOC2 EXOC3 EXOC4 EXOC8 EXOG EXOSC4 EXOSC6 EXOSC7 F13A1 F2 F3 FA2H FABP3 FABP5 FABP7 FADD FADS2 FAF2 FAM162A FAM162B FAM169A FAM20B FAM3C FAR2 FARP1 FARSA FARSB FASN FBL FBXO21 FBXO22 FBXO6 FCGRT FDX1 FDXR FERMT2 FERMT3 FETUB FGA FGB FH FHL1 FHL3 FILIP1 FIS1 FKBP1A FKBP3 FKBP4 FKBP5 FKBP9 FLII FLNA FLNB FLOT1 FMNL3 FMOD FMR1 FMR1NB FN1 FN3KRP FOXO4 FRMD8 FSCN1 FST FTH1 FTL FUBP3 FUCA1 FUCA2 FUNDC2 FXN G3BP1 G3BP2 G6PD GAA GABPA GAK GALK1 GALM GALNS GALNT1 GALNT12 GALNT3 GAMT GAPDH GAPDHS GARS1 GART GATM GBA1 GBE1 GC GCA GCDH GCHFR GCLC GCLM GCNT1 GDA GDI1 GDI2 GET3 GET4 GFAP GFER GFM1 GFPT1 GFUS GGA2 GGCT GGH GHITM GIPC1 GIPC2 GJB2 GJB3 GLA GLB1 GLCE GLMP GLO1 GLOD4 GLRX GLRX5 GLS GLTP GLUD1 GLUL GLYR1 GM2A GMDS GMFB GMPPA GMPPB GMPR2 GNA13 GNAI1 GNAI2 GNAI3 GNAQ GNAS GNB1 GNB2 GNB4 GNG12 GNPDA1 GOLGA5 GOLGA7 GOLPH3 GOSR1 GOT1 GOT2 GPAT3 GPI GPLD1 GPX1 GPX3 GPX4 GRB2 GRB7 GRN GRPEL1 GSN GSPT1 GSR GSTM1 GSTP1 GSTT1 GSTT2 GTF2H1 GTPBP4 GUCY1A1 GUCY1B1 GUK1 GYS1 H1-0 H1-1 H1-10 H1-3 H2AC20 H2AC21 H3-3A H3-4 HACD2 HADH HADHA HARS1 HBA1 HBB HBQ1 HCLS1 HDAC1 HDGF HDGFL2 HDGFL3 HDHD2 HDLBP HEATR3 HEBP1 HEXA HEXB HEXIM1 HGFAC HIBADH HIP1 HIP1R HK1 HKDC1 HM13 HMBS HMGB1 HMGB2 HMGCL HMGN1 HMOX2 HNRNPA0 HNRNPA1 HNRNPA2B1 HNRNPA3 HNRNPC HNRNPF HNRNPH2 HNRNPK HNRNPL HNRNPLL HNRNPM HNRNPR HNRNPU HNRNPUL2 HOOK1 HP1BP3 HPCAL1 HPRT1 HPX HRG HS1BP3 HSCB HSD17B10 HSD17B11 HSD17B12 HSD17B4 HSD17B7 HSDL1 HSP90AA1 HSP90AB1 HSP90B1 HSPA13 HSPA1L HSPA2 HSPA4 HSPA5 HSPA6 HSPA8 HSPA9 HSPB1 HSPD1 HSPG2 HSPH1 HTATIP2 HTRA2 HYAL2 HYOU1 HYPK IAH1 IARS1 IARS2 ICMT IDE IDH1 IDH2 IDH3B IDI1 IFI35 IFIT5 IGBP1 IGF2BP1 IGF2BP3 IGFBP3 IKBIP IL6 ILF2 ILF3 ILK ILKAP IMMT IMPA1 IMPDH2 INA INF2 INPP1 IPO5 IPO7 IPO9 IQGAP1 IQGAP2 IQGAP3 IRF3 ISCA2 ISG15 ISOC1 ISYNA1 ITFG1 ITGA1 ITGA2 ITGA5 ITGA6 ITGB4 ITPA ITPK1 IVD JAGN1 JCAD JCHAIN JUP KANK2 KARS1 KBTBD6 KCNK1 KCTD12 KDELR1 KDELR2 KGD4 KHDRBS1 KIF12 KIF13B KIF5C KIFBP KLC1 KLC2 KLC4 KNG1 KPNA2 KPNA4 KPNB1 KRT1 KRT10 KRT15 KRT18 KRT19 KRT2 KRT222 KRT35 KRT36 KRT5 KRT7 KRT74 KRT78 KRT8 KRT9 KYAT3 LAMA3 LAMA5 LAMB2 LAMC1 LAMP1 LAMP2 LAMTOR1 LAMTOR2 LAMTOR3 LAMTOR4 LAMTOR5 LANCL1 LANCL2 LAP3 LAS1L LASP1 LBR LCN2 LDHA LEMD2 LGALS1 LGALS3 LGALS3BP LGALSL LHPP LIMA1 LIMD1 LIN7C LLGL2 LMAN1 LMAN2 LMCD1 LMNA LMNB1 LMNB2 LONP1 LOXL2 LPCAT1 LPCAT3 LPP LRG1 LRP1 LRP2 LRPPRC LRRC47 LRRC57 LRRC59 LSM1 LSM12 LSM14A LSM2 LSM3 LSM4 LSM5 LSM8 LTA4H LTF LUC7L3 LUM LXN LY6G6C LYPLA2 LYPLAL1 LYVE1 LZIC M6PR MACF1 MACROD1 MACROH2A1 MAGOH MAGOHB MAGT1 MAL2 MALL MAN2A1 MAN2B1 MANBA MANF MAOA MAP2K1 MAP2K2 MAPK1 MAPK14 MAPK3 MAPRE1 MAPRE2 MAPRE3 MARCHF5 MARCKS MARCKSL1 MARK1 MAT2B MATR3 MBL2 MBOAT2 MCCC2 MCFD2 MCM3 MCM3AP MCM5 MCM6 MCM7 MDH2 MDN1 MEAK7 MESD METAP1 METTL13 METTL26 METTL27 MFAP4 MFN2 MGAT1 MGP MGST1 MGST2 MICOS13 MICU1 MIEN1 MIMS2 MINDY3 MIX23 MLEC MME MMP2 MMP3 MMP9 MMRN2 MMUT MOCS3 MOGAT1 MOGS MORF4L2 MOV10 MPC2 MPDU1 MPI MPST MRC1 MRFAP1 MRPL12 MRPL18 MRPL9 MRPS14 MRPS16 MRPS35 MRTO4 MSH2 MSH6 MSMO1 MSN MT-ATP6 MT-ATP8 MT-CO1 MT-CO2 MT-CYB MT-ND4 MTA2 MTAP MTARC2 MTCH2 MTDH MTHFD1 MTHFD1L MTHFD2 MTHFS MTPN MTRES1 MTREX MUC1 MVB12A MX1 MYADM MYBBP1A MYCT1 MYDGF MYH1 MYH10 MYH11 MYH13 MYH14 MYH9 MYL4 MYL6 MYL9 MYO18A MYO1B MYO1D MYO1E MYO7A MYO9B NAA15 NAAA NACA NADK2 NAE1 NAGA NANS NAP1L4 NAPA NAT1 NAT10 NAXD NBEAL1 NCALD NCBP1 NCBP2 NCEH1 NCSTN NDRG2 NDUFA1 NDUFA10 NDUFA11 NDUFA12 NDUFA13 NDUFA2 NDUFA5 NDUFA7 NDUFA8 NDUFA9 NDUFAB1 NDUFB10 NDUFB11 NDUFB3 NDUFB4 NDUFB5 NDUFB6 NDUFB7 NDUFB8 NDUFB9 NDUFC2 NDUFS1 NDUFS2 NDUFS4 NDUFS5 NDUFS6 NDUFS7 NDUFV2 NECAP1 NECAP2 NEDD4L NEFL NEK9 NELFA NELFB NENF NFKB2 NFS1 NHERF1 NHERF2 NHLRC2 NHP2 NIBAN1 NIBAN2 NID1 NID2 NIP7 NIPSNAP2 NIPSNAP3A NLRX1 NME2 NME3 NMRAL1 NNT NOLC1 NONO NOP10 NOP2 NOS2 NPC2 NPEPL1 NPEPPS NPL NPLOC4 NPM1 NR3C1 NRAS NRBP1 NRIP2 NRK NRP1 NSDHL NSFL1C NSUN2 NT5DC3 NT5E NTAN1 NUCB2 NUCKS1 NUDC NUDCD1 NUDCD2 NUDT14 NUDT21 NUDT3 NUDT4 NUDT5 NUDT9 NUMA1 NUP133 NUP160 NUP214 NUP43 NUP54 NUP62 NUP88 NUP93 NUP98 NUTF2 NXN OARD1 OCLN ODR4 OGDH OLA1 OPTN OSBP OSBPL3 OSGEP OTUB1 OVCA2 OXCT1 OXSR1 P3H1 P4HA1 P4HB PA2G4 PABPC1 PABPC4 PABPN1 PACS1 PACSIN2 PAF1 PAFAH1B3 PAGE4 PAIP1 PAIP2 PAK1 PAK2 PAK4 PALLD PALM2AKAP2 PANK4 PAPPA2 PAPSS1 PARD6B PARK7 PARVA PAWR PBDC1 PC PCBD1 PCBP1 PCBP2 PCNA PCOLCE PCYOX1 PDAP1 PDCD10 PDCD5 PDCD6 PDCD6IP PDE6D PDHB PDIA3 PDIA5 PDIA6 PDLIM1 PDLIM2 PDLIM5 PDP1 PDPK1 PDS5A PDXDC1 PDXK PDXP PDZD11 PDZK1 PEA15 PEBP1 PECAM1 PECR PEG3 PELP1 PEPD PEX11B PFDN1 PFDN2 PFDN5 PFKL PFN1 PGAM1 PGAM5 PGD PGK1 PGLS PGLYRP1 PGM2 PGM2L1 PGM5 PGP PGRMC2 PHB1 PHF5A PHGDH PHLDA2 PHPT1 PIGG PIGT PIK3CB PIN1 PIN4 PIP PIP4K2A PIP4K2B PIP4K2C PITHD1 PITPNA PITRM1 PKLR PKM PLA2G15 PLAA PLBD1 PLD3 PLEK PLEKHD1 PLEKHF2 PLG PLGRKT PLIN3 PLOD3 PLP2 PLPBP PLRG1 PLS1 PLS3 PLVAP PMM1 PMM2 PMPCA PNN PODXL POGLUT1 POLR1C POLR2B POLR2C POLR2G POLR2H PON1 POSTN PPA1 PPA2 PPBP PPCS PPIA PPIB PPIC PPID PPIG PPIH PPIL1 PPIL4 PPL PPM1B PPM1H PPME1 PPOX PPP1CA PPP1CB PPP1CC PPP1R12A PPP1R3F PPP1R42 PPP1R7 PPP1R9B PPP2R1A PPP2R5D PPP4C PPP4R1 PPP5C PPP6C PPP6R1 PRAF2 PRDX1 PRDX2 PRDX3 PRDX4 PRDX5 PRDX6 PREB PRELP PREP PRKAA1 PRKAR1A PRKAR2A PRKCI PRMT1 PROS1 PRPF19 PRPF31 PRPF4 PRPF6 PRPF8 PRPS1 PRPSAP1 PRRC1 PRXL2A PSIP1 PSMA1 PSMA3 PSMA4 PSMA5 PSMA6 PSMA7 PSMB1 PSMB2 PSMB3 PSMB4 PSMB5 PSMB6 PSMB7 PSMB8 PSMC2 PSMC3 PSMC4 PSMC5 PSMC6 PSMD1 PSMD10 PSMD11 PSMD12 PSMD13 PSMD14 PSMD3 PSMD5 PSMD6 PSMD7 PSMD8 PSMD9 PSME1 PSMF1 PSMG1 PSMG3 PSPC1 PSPH PTBP1 PTCD3 PTDSS1 PTGES PTGR1 PTGR3 PTGS2 PTMA PTPA PTPN1 PTPN11 PTPN23 PTPRK PTRH2 PTRHD1 PURA PURB PXDN PYCR3 PYGL QARS1 QDPR RAB10 RAB11A RAB11B RAB11FIP1 RAB14 RAB15 RAB18 RAB1B RAB25 RAB2A RAB32 RAB35 RAB5A RAB5B RAB6A RAB7A RAB8A RAB8B RAB9A RABEPK RABGGTA RAC2 RACK1 RAD21 RAD23A RAD23B RAD50 RAE1 RALA RALB RALBP1 RALY RAN RANBP1 RAP1A RAP1B RAP1GDS1 RAP2B RAP2C RARS1 RASA1 RASIP1 RBBP4 RBBP7 RBKS RBM12B RBM25 RBM3 RBM4 RBM45 RBM47 RBM8A RBMX RBP1 RCC2 RCN1 RCN2 RCOR1 RDH11 RDH13 RDH14 RDX RELA RELN RENBP RER1 RETN RETREG2 RETREG3 REXO2 RFLNB RFTN1 RFX1 RFX5 RHOA RHOB RHOC RHOG RHOT2 RIDA RIGI RIMOC1 RMDN1 RNASE1 RNASE4 RNASET2 RNF123 RNF13 RNF2 RNF20 RNH1 RNMT RNPEP RNPS1 RO60 RPA1 RPA2 RPA3 RPE RPL10A RPL11 RPL12 RPL13A RPL14 RPL18A RPL19 RPL21 RPL23 RPL24 RPL26 RPL27 RPL28 RPL29 RPL30 RPL32 RPL34 RPL35A RPL36 RPL36A RPL37A RPL38 RPL6 RPL7 RPL7A RPL8 RPLP0 RPLP1 RPLP2 RPN1 RPS10 RPS11 RPS13 RPS14 RPS15A RPS16 RPS18 RPS19 RPS20 RPS21 RPS23 RPS24 RPS25 RPS27 RPS28 RPS3 RPS3A RPS4X RPS4Y1 RPS5 RPS6 RPS7 RPS9 RRAGC RRAS RRBP1 RSL1D1 RSU1 RTCA RTCB RTL1 RTL5 RTN3 RTN4 RTRAF RUVBL1 RWDD1 RXRB S100A10 S100A12 S100A14 S100A16 S100A2 S100A4 S100A8 S100G SAA4 SAFB SAFB2 SAMM50 SAPCD2 SAR1A SAR1B SARNP SARS1 SARS2 SART1 SART3 SBDS SCAMP2 SCAMP4 SCARB2 SCFD1 SCLY SCN2A SCO1 SCP2 SCP2D1 SCPEP1 SCYL2 SDC4 SDCBP SDF2L1 SDHB SEC11A SEC13 SEC23A SEC23B SEC23IP SEC24A SEC24D SEC61A1 SEC61B SEC61G SEC62 SEC63 SEL1L SELENOF SELENOP SEMA4B SENP3 SEPHS1 SEPTIN11 SEPTIN2 SEPTIN7 SEPTIN8 SERBP1 SERPINA1 SERPINA10 SERPINA6 SERPINB6 SERPINB8 SERPINB9 SERPINC1 SERPIND1 SERPINF1 SERPINF2 SERPING1 SERPINH1 SET SETD7 SETMAR SF3A1 SF3A2 SF3A3 SF3B1 SF3B2 SF3B3 SF3B4 SF3B6 SFN SFPQ SFRP1 SGPL1 SGPP1 SGSH SGTA SH2D4A SH3BGRL SH3BGRL2 SH3BGRL3 SH3BP1 SH3GL1 SH3YL1 SHBG SHMT2 SHPK SHTN1 SIPA1 SIRT5 SKIC2 SLC15A1 SLC16A1 SLC16A10 SLC17A5 SLC1A3 SLC25A10 SLC25A11 SLC25A20 SLC25A24 SLC25A3 SLC25A4 SLC25A5 SLC25A6 SLC27A2 SLC30A1 SLC30A5 SLC30A7 SLC35F6 SLC36A2 SLC39A2 SLC39A7 SLC43A1 SLC44A1 SLC44A2 SLC52A3 SLC66A3 SLC6A11 SLC7A4 SLC7A8 SLCO2A1 SLK SMARCA2 SMC1A SMCHD1 SMG8 SMIM1 SMIM15 SMS SMU1 SNAP23 SNAP29 SND1 SNRNP200 SNRNP70 SNRPA SNRPA1 SNRPB SNRPB2 SNRPD1 SNRPD2 SNRPF SNTB2 SNU13 SNW1 SNX17 SNX18 SNX2 SNX3 SNX5 SNX6 SOAT1 SOD1 SOD2 SOD3 SORBS2 SORD SOS1 SPART SPCS2 SPCS3 SPNS1 SPON1 SPP2 SPTA1 SPTAN1 SPTB SPTBN1 SPTLC1 SPTLC2 SQOR SRC SRM SRP14 SRP19 SRP54 SRP72 SRPRA SRPRB SRRT SRSF10 SRSF11 SRSF2 SRSF3 SRSF4 SRSF5 SRSF6 SRSF9 SSB SSBP1 SSH3 SSR3 SSR4 SSRP1 ST13 STAB1 STARD5 STAU1 STC1 STEAP4 STIP1 STMN1 STOM STRAP STRN STRN3 STT3A STT3B STUB1 STX12 STX18 STX7 STXBP2 SUCLA2 SUCLG2 SULT1A1 SULT1B1 SULT1E1 SUMO2 SUN1 SUN2 SUPT16H SURF4 SWAP70 SYMPK SYNCRIP SYNE2 SYNGR2 SYNM SYNPO2 SYPL1 SYVN1 TACSTD2 TAF15 TAGLN TAGLN2 TALDO1 TAOK1 TAPBP TARDBP TARS1 TAX1BP3 TBC1D10A TBC1D13 TBC1D4 TBCA TBCB TBCC TBL2 TBPL1 TCEA1 TCIRG1 TCP1 TDRKH TECR TERF2 TES TESK2 TF TFAM TFAP2C TFG TFPI TFRC TGFB1I1 TGFBI TGM1 TGM2 THBD THEM4 THOC3 THSD4 THUMPD1 THY1 THYN1 TIA1 TIAL1 TIGAR TIMCC TIMM13 TIMM23 TIMM44 TIMP2 TINAGL1 TJP1 TKFC TKT TLN1 TLN2 TM9SF2 TM9SF3 TMBIM1 TMCC3 TMCO1 TMED1 TMED10 TMED2 TMED4 TMED5 TMED7 TMED9 TMEM109 TMEM120A TMEM14C TMEM167A TMEM168 TMEM171 TMEM201 TMEM205 TMEM214 TMEM254 TMEM256 TMEM258 TMEM259 TMEM65 TMEM87A TMEM87B TMEM88 TMEM9 TMEM97 TMOD1 TMOD3 TMPO TMSB10 TMSB4X TMX1 TMX2 TMX3 TMX4 TNPO3 TNS1 TNS2 TNS3 TOLLIP TOM1 TOMM22 TOMM40 TOMM70 TOP1 TOR1AIP2 TOR1B TP53I3 TP53RK TPM1 TPM2 TPM3 TPM4 TPMT TPP1 TPPP3 TPRN TRA2A TRA2B TRAP1 TRAPPC1 TRAPPC2L TRAPPC4 TRIM28 TRIM58 TRIOBP TRIP12 TRIR TRMT112 TRNT1 TSC22D2 TSG101 TSLIG3A TSLIG3B TSNAX TSPAN1 TSPAN13 TSPAN14 TSTD1 TTC1 TTC19 TTC33 TTLL12 TTPA TTR TUBA1C TUBB TUBB1 TUBB2A TUBB4A TUBB4B TUBB6 TUFM TWF1 TWF2 TXN TXN2 TXNDC12 TXNDC17 TXNDC5 TXNIP TXNRD1 TXNRD2 TYK2 U2AF1 U2SURP UAP1 UAP1L1 UBA2 UBA5 UBA52 UBA6 UBAP2L UBASH3B UBE2D3 UBE2H UBE2K UBE2M UBE2O UBE2V2 UBE2Z UBFD1 UBLCP1 UBQLN1 UBQLN2 UBR4 UBTD2 UBTF UBXN1 UBXN4 UCHL3 UCHL5 UFD1 UFL1 UFM1 UFSP2 UGDH UGGT1 UGP2 UMPS UNC45A UPF1 UQCR10 UQCR11 UQCRB UQCRC1 UQCRC2 UQCRFS1 UQCRH URAD UROD USO1 USP14 USP15 USP35 USP39 USP5 USP7 USP8 USP9X UTRN VAMP3 VAMP7 VAMP8 VAPA VAPB VARS1 VASN VASP VAT1 VCP VDAC1 VDAC2 VDAC3 VIM VKORC1 VKORC1L1 VMA21 VMP1 VNN1 VPS25 VPS26A VPS26C VPS28 VPS33B VPS35 VPS36 VPS37B VPS37C VPS39 VPS45 VPS51 VPS53 VTA1 VTN VWA5A WARS1 WASHC4 WASHC5 WASL WDFY1 WDR1 WDR11 WDR12 WDR26 WDR37 WDR44 WDR77 WDR82 WIPF1 WIPI2 XPO1 XRCC5 XRCC6 YARS1 YBX1 YES1 YIF1A YIF1B YKT6 YOD1 YWHAE YWHAG YWHAH YWHAZ ZC3H15 ZC3HAV1 ZCCHC8 ZDHHC3 ZFPL1 ZFYVE1 ZMPSTE24 ZNG1A ZPR1 ZW10 ZYX
